Paper: PMC9484949
Source: Rummagene, which extracts columns of genes from supplementary tables. Genes are given as human symbols even where the study used another organism, and not in the table's order.

Column: DM2022-4030046.nxml--Name_of_23_m6A_methylation_genes
Caption: from the previous related research [24–27], including 8 readers, 13 writers, and 2 erasers (**Table 2**)  The detailed function of 23 m6A RNA methylation-related genes in RNA metabolismMETTL3METTL14METTL16WTAPVIRMAZC3H13RBM15RBM15BYTHDC1YTHDC2YTHDF1YTHDF2YTHDF3HNRNPCFMR1LRPPRCHNRNPA2B1IGF2BP1IGF2BP2IGF2BP3RBMXFTOALKBH5
Genes (23): HNRNPA2B1, YTHDF3, FTO, YTHDC2, YTHDC1, IGF2BP2, IGF2BP1, METTL3, IGF2BP3, HNRNPC, YTHDF2, RBMX, FMR1, LRPPRC, RBM15B, YTHDF1, WTAP, RBM15, VIRMA, ZC3H13, ALKBH5, METTL14, METTL16
